Gene lists read by software from the paper's tables and supplementary files (Rummagene). Names were converted to human gene symbols, whatever the organism studied; row order is not kept.

Genes (32): OPN1MW2, POTED, FKBP8, KCNQ3, ASB2, RMC1, ZNF169, GABPA, TPD52L2, SEPTIN12, TBCE, FBXW8, ELAC2, OPN1MW, FAM234B, SAXO4, TMEM204, TAS1R1, NUDT10, XAGE1B, GAREM2, PARVB, ZNF346, BRDT, GAGE7, SLC25A35, STAG2, CTAGE15, OR6C3, RNF103-CHMP3, SLC28A1, VIPR1
Column: epigenomes-04-00019.nxml--Hypermethylated_DMRs
Caption: another 11 were hypomethylated in participants treated with metformin, and these are summarized in **Table 2**  Differentially methylated regions (DMRs) in T2DM on metformin versus newly diagnosed casesGene NameXAGE1EXAGE1BKIAA1467ASB2GABPAZNF346FKBP8CTAGE15VIPR1TMEM204RNF103-CHMP3PARVBPOTEDSTAG2KCNQ3TBCEGAREMLSEPT12OR6C3PPP1R32ZNF169TAS1R1Hypomethylated DMRsTPD52L2GAGE7NUDT10OPN1MW2OPN1MWBRDTELAC2SLC25A35C18orf8SLC28A1FBXW8

Paper: PMC8594715
